Paper: PMC8521678 (part 3 of 3)
Source: Rummagene, which extracts columns of genes from supplementary tables. Genes are given as human symbols even where the study used another organism, and not in the table's order.

Column: pnas.2105822118.sd01.xlsx-CD8-C2-Memory-Gene
Genes (315): ABCF1, ABLIM1, ADGRE5, AGO2, AHNAK, AHR, AHSA1, AMD1, ANKRD12, ANTXR2, ANXA1, ARL4C, ATF4, ATP2B1, AZIN1, B2M, BICDL1, BIRC3, BTF3, BTG1, BZW1, C12orf57, CACYBP, CALM1, CALM2, CAMK4, CBX6, CCR7, CCSER2, CCT2, CD2, CD247, CD28, CD3D, CD3E, CD3G, CD44, CD55, CD6, CD7, CD96, CD99, CDC42, CHCHD2, CLDND1, CLEC2D, CMSS1, COX4I1, CRIP1, CXCR4, CYCS, CYSTM1, CYTIP, DNAJA1, DNAJB6, DYNLL1, DYNLT3, EEF1A1, EEF1B2, EEF2, EFHD2, EIF1, EIF1B, EIF3E, EIF3J, EIF4A2, EIF5, EIF5A, EIF5B, EMP1, EMP3, ENO1, EZR, FAM107B, FAU, FOXP1, FTH1, FYB1, FYN, GABARAPL1, GIMAP1, GIMAP4, GIMAP7, GNG2, GNG5, GPR183, GPX4, H2AZ2, H3-3A, H3-3B, HINT1, HMGA1, HNRNPA1, HNRNPC, HSP90AA1, HSP90AB1, HSPA8, HSPE1, HSPH1, ID3, IDS, IFRD1, IKZF3, IL23A, IL27RA, IL2RG, IL32, IL7R, ILF2, ISCU, JAML, JMJD1C, KDM6B, KLF6, KTN1, LAT, LDHB, LEF1, LEPROTL1, LMNA, LRRFIP1, LYSMD2, MCUB, MRPS6, MSL3, MT-CYB, MT-ND1, MT-ND2, MT-ND3, MT-ND4, MYADM, MYB, MYL12B, MYL6, NACA, NAP1L1, NCOR2, NDFIP1, NDUFS5, NDUFV2, NFKB1, NFKB2, NFKBIA, NOP10, NOP53, NPM1, NUDC, PABPC1, PAIP2, PBXIP1, PCBP1, PCSK1N, PGAM1, PHLDA1, PIK3IP1, PIM1, PIM3, PITPNC1, PKM, PMAIP1, PMEPA1, PNRC1, POMP, POU2F2, PPP1R15A, PRDX1, PSMA7, RACK1, RALA, RAN, RAP1B, RARA, RBM8A, RBPJ, RBX1, REL, RELB, RGCC, RGS10, RHOA, RNF145, RORA, RPL10, RPL10A, RPL11, RPL12, RPL13, RPL13A, RPL14, RPL15, RPL17, RPL18, RPL18A, RPL19, RPL21, RPL22, RPL23A, RPL26, RPL27, RPL27A, RPL28, RPL29, RPL3, RPL30, RPL31, RPL32, RPL34, RPL35, RPL35A, RPL36, RPL36A, RPL37, RPL37A, RPL38, RPL39, RPL4, RPL41, RPL5, RPL6, RPL7, RPL7A, RPL8, RPL9, RPLP0, RPLP1, RPLP2, RPS10, RPS12, RPS13, RPS14, RPS15, RPS15A, RPS16, RPS17, RPS18, RPS19, RPS2, RPS20, RPS21, RPS23, RPS25, RPS26, RPS27, RPS27A, RPS28, RPS29, RPS3, RPS3A, RPS4X, RPS4Y1, RPS5, RPS6, RPS7, RPS8, RPS9, RPSA, RTCB, RUNX3, S100A10, S100A6, SAMSN1, SARAF, SEC61B, SELENOK, SELENOT, SKIL, SKP1, SLC25A3, SLC25A6, SLC38A1, SLC3A2, SLC5A3, SLFN5, SNRPG, SNX9, SOD1, SPOCK2, SQSTM1, SRGN, SRSF2, SRSF3, STIP1, STMN1, SUB1, SUMO1, SUN1, SVIP, SYNE2, TAGLN2, TCF7, TGIF1, TMEM50A, TNFRSF25, TPI1, TPT1, TRAF1, TRAT1, TSC22D3, TUBA1A, TUBA1B, TUBB4B, UBA52, UBB, UBC, UBE2B, UBE2D3, VIM, VMP1, YBX1, YBX3, YPEL5, YWHAZ, ZC3H12D, ZFP36, ZNF267

Column: pnas.2105822118.sd01.xlsx-Macrophage-pDC-Gene
Genes (298): ACTB, ACTG1, AIF1, ALDH2, ALOX5AP, AP1S2, APP, ARF1, ARL4C, ARPC1B, ARPC3, ATG101, ATP5F1E, ATP6V0B, B2M, BCL11A, BLNK, BRI3, BRK1, BST2, BTF3, C12orf75, CALM2, CALR, CAPG, CCDC186, CCDC50, CCDC88A, CD300A, CD4, CD44, CD68, CD74, CFL1, CHCHD2, CLEC4C, CLIC1, CLIC3, CNPY3, COX7B, CSF2RB, CST3, CTSB, CTSC, CTSH, CTSS, CTSZ, CXCR4, CXXC5, CYB561A3, CYBA, CYBB, CYCS, DBI, DBNL, DERL3, DNAJA1, DNASE1L3, DYNLL1, EEF1A1, EEF1B2, EIF1, EIF3F, EIF3L, EMP3, ERP29, FAU, FCER1G, FCGRT, FKBP1A, FKBP2, FTH1, FTL, FYB1, GAPT, GAS6, GLIPR1, GNG7, GPR183, GPX1, GRN, GSTP1, GZMB, H1-10, H2AZ2, H3-3A, H3-3B, HCST, HERPUD1, HIGD1A, HINT1, HLA-A, HLA-C, HLA-DMA, HLA-DMB, HLA-DPA1, HLA-DPB1, HLA-DQA1, HLA-DQB1, HLA-DRA, HLA-DRB1, HNRNPA1, HSP90B1, HSPA5, HSPA8, IDH3A, IL3RA, IRF2BP2, IRF7, IRF8, ITM2B, ITM2C, JAML, JCHAIN, KLF6, LAIR1, LAMP5, LAP3, LCP1, LGALS1, LILRA4, LILRB4, LITAF, LRRC26, LSP1, LYN, MACROH2A1, MANF, MAP1A, MAPKAPK2, MARCHF1, MEF2C, MGST2, MPEG1, MS4A6A, MT-ND2, MYBL2, MYDGF, MYL12A, MYL12B, MYL6, MZB1, NACA, NCF1, NFKBIA, NIBAN3, NPC2, NPM1, NUCB2, OAZ1, OSTC, P4HB, PARK7, PAXX, PFN1, PHACTR1, PLAC8, PLD4, PLEK, PLEKHO1, PLP2, PNRC1, POMP, PPIB, PPP1R14B, PPP1R15A, PRELID1, PRKCB, PSAP, PSME2, PTCRA, PTMS, PTPRE, PYCARD, RAC1, RACK1, RAN, RBM3, RBX1, RHOA, RNASE6, RNASET2, RNF130, RPL10, RPL10A, RPL11, RPL13, RPL13A, RPL15, RPL18A, RPL19, RPL21, RPL23A, RPL26, RPL27, RPL3, RPL34, RPL35, RPL37A, RPL4, RPL41, RPL5, RPL6, RPL7, RPL7A, RPL8, RPL9, RPLP0, RPS10, RPS11, RPS12, RPS13, RPS14, RPS16, RPS17, RPS2, RPS21, RPS23, RPS27, RPS27A, RPS28, RPS3, RPS3A, RPS4X, RPS5, RPS6, RPS6KA4, RPS7, RPS8, RPS9, RPSA, RRBP1, S100A11, S100A4, S100A6, SAMHD1, SAP18, SARAF, SAT1, SCT, SEC61B, SEC61G, SELENOS, SELL, SELPLG, SERF2, SERP1, SERPINF1, SH3BGRL3, SKAP2, SLAMF7, SLC20A1, SLC25A5, SLC25A6, SMIM14, SMPD3, SNX3, SOCS3, SPCS1, SPIB, SPINT2, SRGN, SRP14, SSR3, SSR4, STMN1, STX7, SUB1, SUMO2, SYNGR2, TAGLN2, TCF4, TGFBI, TMSB10, TNFSF13B, TPM2, TPT1, TRAF4, TSPAN13, TUBA1B, TXN, TYMP, TYROBP, UBA52, UBB, UBC, UBE2J1, UCP2, UGCG, UNC93B1, VAMP8, VIM, XBP1, YBX1, YPEL5, ZEB2, ZFAT, ZFP36

Column: pnas.2105822118.sd01.xlsx-Progenitor-Gene
Genes (423): AAK1, ABRACL, ACAP1, ACTB, ACTG1, ADAM28, ALDOA, ALOX5AP, ANXA6, ARHGAP24, ARHGDIB, ARID5B, ARL4C, ARPC1B, ARPC3, ATM, ATP5MG, B2M, BANK1, BASP1, BBLN, BCL11A, BCL11B, BIRC3, BLK, BLNK, BTF3, BTG1, BTK, BTN3A2, CALHM6, CALM1, CCNI, CCNL1, CCR6, CCR7, CD180, CD19, CD2, CD22, CD24, CD247, CD27, CD28, CD37, CD3D, CD3E, CD3G, CD4, CD40, CD48, CD5, CD52, CD53, CD6, CD7, CD72, CD74, CD79A, CD79B, CD83, CD96, CELF2, CFL1, CFLAR, CHI3L2, CLEC2B, CLEC2D, CLIC1, CMTM3, CNBP, CORO1A, CORO1B, COTL1, CR2, CSK, CST7, CTSH, CTSS, CXCR4, CXXC5, CYB561A3, CYBA, DDIT4, DENND2D, DGKZ, DUSP1, EAF2, EEF1A1, EEF1B2, EEF1D, EEF2, EIF1, EIF3E, EIF3F, EIF3H, EIF3L, ENO1, ETS1, EVI2B, EVL, EZR, FAU, FCER2, FCMR, FCRLA, FKBP5, FOS, FOSB, FTH1, FTL, FXYD5, FYB1, FYN, GAPDH, GAPT, GATA3, GBP2, GDI2, GGA2, GIMAP1, GIMAP2, GIMAP4, GIMAP6, GIMAP7, GMFG, GNG7, GPR155, GPR171, GPRIN3, GPSM3, GYPC, GZMM, H1-10, H3-3A, H3-3B, HCST, HHEX, HINT1, HLA-A, HLA-C, HLA-DMA, HLA-DMB, HLA-DOA, HLA-DOB, HLA-DPA1, HLA-DPB1, HLA-DQA1, HLA-DQA2, HLA-DQB1, HLA-DRA, HLA-DRB1, HLA-DRB5, HLA-E, HNRNPA1, HSP90AA1, HSPA8, HVCN1, ID2, IFI16, IFITM1, IFITM2, IKZF3, IL32, IL4R, IL6ST, IL7R, INPP4B, INPP5D, IQGAP2, IRF8, ISG20, ITGB2, ITK, ITM2A, ITM2B, JAML, JUN, JUNB, KLF2, KLF6, KLRB1, LAPTM5, LAT, LAT2, LBH, LCK, LCP2, LDHA, LDHB, LEF1, LEPROTL1, LIMS1, LSP1, LTB, LY86, LYL1, LYN, MAF, MAL, MARCHF1, MARCKSL1, MBP, MEF2C, MS4A1, MT-CO1, MT-CO2, MT-CO3, MT-CYB, MT-ND1, MT-ND2, MT-ND3, MT-ND4, MYL12A, MYL12B, NACA, NAP1L1, NCF1, NCOR2, NDUFS5, NIBAN3, NOP53, NOSIP, NPM1, NUCB2, OAZ1, ORAI2, OXNAD1, P2RX5, PABPC1, PARP1, PARP14, PASK, PAX5, PBXIP1, PDLIM1, PFDN5, PFN1, PHACTR1, PIK3IP1, PIM1, PIM2, PKIG, PKM, PLAAT4, PLAC8, PNISR, PNRC1, POU2AF1, POU2F2, PPM1K, PPP2R5C, PRDX2, PRKCB, PRKCH, PRMT2, PSMB9, PSME1, PSME2, PTP4A2, PTPN6, PTPRC, PYHIN1, RAC2, RACK1, RALGPS2, RASGRP2, RCSD1, REL, RESF1, RGS10, RIPOR2, RNASE6, RNASET2, RNF19A, RNF213, RORA, RPL10, RPL10A, RPL11, RPL12, RPL13, RPL13A, RPL14, RPL15, RPL17, RPL18, RPL18A, RPL19, RPL21, RPL22, RPL23, RPL23A, RPL26, RPL27, RPL27A, RPL28, RPL29, RPL3, RPL30, RPL31, RPL32, RPL34, RPL35, RPL35A, RPL36, RPL37, RPL37A, RPL38, RPL39, RPL4, RPL41, RPL5, RPL6, RPL7, RPL7A, RPL8, RPL9, RPLP0, RPLP1, RPLP2, RPS10, RPS11, RPS12, RPS13, RPS14, RPS15, RPS15A, RPS16, RPS17, RPS18, RPS19, RPS2, RPS20, RPS21, RPS23, RPS24, RPS25, RPS27, RPS27A, RPS28, RPS29, RPS3, RPS3A, RPS4X, RPS4Y1, RPS5, RPS6, RPS7, RPS8, RPS9, RPSA, RSRP1, S100A4, S100A6, SARAF, SAT1, SATB1, SEL1L3, SELL, SEPTIN9, SH2D1A, SH3BGRL3, SIRPG, SIT1, SKAP1, SKAP2, SKP1, SLA, SLC25A6, SLFN5, SMIM14, SNX2, SNX3, SOCS3, SOD1, SPIB, SPN, SPOCK2, SRGN, STAG3, STING1, STK17A, STK17B, STRBP, STX7, SWAP70, SYK, SYNE2, SYNGR2, TBC1D10C, TC2N, TCF4, TCF7, TCL1A, TLR10, TMEM123, TMSB10, TMSB4X, TNFRSF13C, TNFRSF25, TOMM7, TPT1, TRAF3IP3, TRAT1, TRIB2, TSC22D3, TSHZ2, TSPAN13, TXNIP, UBA52, UBB, UBC, UCP2, UQCRB, VIM, VPREB3, VSIR, XBP1, YBX1, ZAP70, ZFP36L1, ZFP36L2

Column: pnas.2105822118.sd01.xlsx-T-C1-Naïve-Gene
Genes (348): AAK1, ABLIM1, ACAP1, ACTB, ACTG1, ACTN1, ADTRP, AIF1, AK5, ANXA1, ANXA2R, APBA2, AQP3, AREG, ARL4A, ARL4C, ARPC5, ATP6V0E2, B2M, BCL11B, BEX3, BIN2, BTF3, BTG1, BTG2, BTN3A2, C1orf162, CAMK4, CCND3, CCNL1, CCR7, CD2, CD247, CD27, CD28, CD3D, CD3E, CD3G, CD40LG, CD48, CD5, CD52, CD55, CD6, CD69, CD7, CD8A, CD8B, CD96, CFL1, CITED2, CMTM8, COQ7, CORO1A, COTL1, COX4I1, CTSW, CXCR4, CYCS, DDX24, DDX3X, DDX5, DENND2D, DNAJA1, DNAJB1, DUSP1, DUSP2, EEF1A1, EEF1B2, EEF1D, EEF2, EGR1, EIF1, EIF3E, EIF3F, EIF3H, EIF4A1, EPHX2, EVL, FAU, FBLN5, FHIT, FKBP5, FLT3LG, FOS, FOSB, FOXP1, FTL, FUS, FXYD5, FYB1, GADD45B, GADD45G, GBP1, GIMAP1, GIMAP2, GIMAP4, GIMAP6, GIMAP7, GMFG, GPR155, GPR171, GPSM3, GRAP2, GSTK1, GYPC, GZMM, H1-10, H1-2, H1-3, H1-4, H2AC8, H2BC15, H2BC5, H3-3B, H4C3, HCST, HERPUD1, HEXIM1, HLA-E, HNRNPA1, HNRNPDL, HSP90AA1, HSP90AB1, HSPA8, ID2, IER2, IER5, IFITM1, IFITM2, IFRD1, IL32, IL7R, INPP4B, IRF1, ITGA6, ITGB2, ITK, ITM2A, ITM2B, JAML, JUN, JUNB, JUND, KLF2, KLF6, LAT, LBH, LCK, LDHA, LDHB, LDLRAP1, LEF1, LEPROTL1, LGALS3BP, LPAR6, LTB, LY6E, MAL, MGAT4A, MT-CO2, MT-CO3, MT-ND2, MT-ND3, MT-ND4, MYL12A, MYLIP, NACA, NAP1L1, NCF1, NCOR2, NELL2, NFKBIA, NFKBIZ, NOP53, NOSIP, NPM1, NR4A1, NR4A2, NUCB2, OXNAD1, PABPC1, PDE3B, PDK1, PFDN5, PIK3IP1, PIM1, PLAAT4, PLAC8, PNRC1, PPP1R15A, PRDX2, PRKCA, PRKCH, PRMT2, PSME1, PTMA, RAC2, RACK1, RETREG1, RGCC, RGL4, RGS1, RGS10, RGS2, RHOB, RORA, RPL10, RPL10A, RPL11, RPL12, RPL13, RPL13A, RPL14, RPL15, RPL17, RPL18, RPL18A, RPL19, RPL21, RPL22, RPL23, RPL23A, RPL24, RPL26, RPL27, RPL27A, RPL28, RPL29, RPL3, RPL30, RPL31, RPL32, RPL34, RPL35, RPL35A, RPL36, RPL36A, RPL37, RPL37A, RPL38, RPL39, RPL4, RPL41, RPL5, RPL6, RPL7, RPL7A, RPL8, RPL9, RPLP0, RPLP1, RPLP2, RPS10, RPS11, RPS12, RPS13, RPS14, RPS15, RPS15A, RPS16, RPS17, RPS18, RPS19, RPS2, RPS20, RPS21, RPS23, RPS24, RPS25, RPS26, RPS27, RPS27A, RPS28, RPS29, RPS3, RPS3A, RPS4X, RPS4Y1, RPS5, RPS6, RPS7, RPS8, RPS9, RPSA, S100A4, S100A6, SARAF, SAT1, SATB1, SCML1, SCML4, SDR42E2, SELL, SEPTIN9, SERINC5, SERTAD1, SIRPG, SIT1, SKAP1, SLC25A6, SLC2A3, SLFN5, SOCS3, SPOCK2, SRGN, SRSF5, SRSF7, STAT3, STING1, STMN3, TBC1D10C, TCF7, THEMIS, TLE4, TLE5, TMEM123, TMEM204, TMIGD2, TMSB10, TNFAIP3, TNFRSF25, TNFSF10, TOB1, TOMM7, TPT1, TRA2B, TRABD2A, TRAF3IP3, TRAT1, TSC22D3, TSHZ2, TSPYL2, TUBA1A, TUBA1B, TXK, TXNIP, UBA52, UBB, UBC, UQCRB, VIM, YME1L1, YPEL5, ZAP70, ZFP36, ZFP36L2, ZNF331

Column: pnas.2105822118.sd01.xlsx-T-C2-Naïve-Gene
Genes (329): AAK1, ABLIM1, ABRACL, ACAP1, ACTB, ACTG1, ACTN1, ADTRP, AGO2, AHNAK, AHR, AIF1, ANKRD12, ANTXR2, ANXA1, ANXA2, APBA2, AQP3, ARHGDIB, ARL4C, ARPC5, ATM, B2M, BCL11B, BEX3, BIN2, BTF3, BTG1, BTN3A2, C1orf162, CAMK4, CBX6, CCND3, CCR7, CD2, CD247, CD27, CD28, CD3D, CD3E, CD3G, CD40LG, CD44, CD48, CD52, CD55, CD6, CD7, CD8A, CD8B, CD96, CD99, CHI3L2, CLDND1, CLEC2D, CMTM8, CNIH4, CORO1A, COTL1, COX4I1, CRIP1, CTNNAL1, CXCR4, CYSTM1, DENND2D, DUSP18, EEF1A1, EEF1B2, EEF1D, EEF1G, EEF2, EIF3E, EIF3F, EIF3H, EIF3L, ELK3, EMP3, ENO1, EPHX2, EVI2A, EVI2B, EVL, EZR, FAU, FBLN5, FHIT, FLT3LG, FOXP1, FTL, FXYD5, FYB1, GIMAP1, GIMAP2, GIMAP4, GIMAP5, GIMAP6, GIMAP7, GMFG, GPR155, GPR171, GPX4, GRAP2, GSTK1, GYPC, GZMM, HCST, HMGA1, HNRNPA1, HSPA8, IFITM1, IFITM2, IFNAR2, IKZF3, IL32, IL7R, INPP4B, ITGB2, ITK, ITM2A, ITM2B, JAML, KHDC4, KLF2, KLF7, LAT, LBH, LCK, LDHB, LDLRAP1, LEF1, LEPROTL1, LMNA, LPAR6, LRRFIP1, LRRN3, LTB, LUC7L3, LY6E, LYSMD2, MAL, MAST4, MRPS6, MT-ATP6, MT-CO1, MT-CO2, MT-CO3, MT-CYB, MT-ND2, MT-ND3, MT-ND4, MYB, MYL12A, N4BP2L2, NACA, NAP1L1, NBEAL1, NCOR2, NDFIP1, NDUFV2, NELL2, NOP53, NOSIP, NPM1, NUCB2, OXNAD1, PABPC1, PDE3B, PDK1, PFDN5, PGM2L1, PHLDA1, PIK3IP1, PIM1, PITPNC1, PKIA, PKM, PLAAT4, PLAC8, PLEC, PNISR, POLR2J3, POU2F2, PPA1, PRKCA, PRKCH, PRMT2, PTPRC, RAC2, RACK1, RALA, RBPJ, RGCC, RGL4, RGS10, RIPOR2, RNF149, RORA, RPL10, RPL10A, RPL11, RPL12, RPL13, RPL13A, RPL14, RPL15, RPL17, RPL18, RPL18A, RPL19, RPL21, RPL22, RPL23, RPL23A, RPL24, RPL26, RPL27, RPL27A, RPL28, RPL29, RPL3, RPL30, RPL31, RPL32, RPL34, RPL35, RPL35A, RPL36, RPL36A, RPL37, RPL37A, RPL38, RPL39, RPL4, RPL41, RPL5, RPL6, RPL7, RPL7A, RPL8, RPL9, RPLP0, RPLP1, RPLP2, RPS10, RPS11, RPS12, RPS13, RPS14, RPS15, RPS15A, RPS16, RPS17, RPS18, RPS19, RPS2, RPS20, RPS21, RPS23, RPS24, RPS25, RPS26, RPS27, RPS27A, RPS28, RPS29, RPS3, RPS3A, RPS4X, RPS4Y1, RPS5, RPS6, RPS7, RPS8, RPS9, RPSA, S100A10, S100A11, S100A4, S100A6, SARAF, SCML4, SELL, SEPTIN6, SEPTIN9, SERPINE2, SH3BGRL3, SIRPG, SIT1, SLC25A6, SLC5A3, SLFN5, SPOCK2, SQSTM1, SRGN, STING1, STMN1, STMN3, SUN1, TAGLN2, TBC1D10C, TCF7, TGIF1, TLE5, TMEM123, TMEM204, TMEM245, TMIGD2, TMSB10, TMSB4X, TNFRSF25, TNFSF10, TOMM7, TPT1, TRABD2A, TRAF3IP3, TRAT1, TSHZ2, TSPAN2, TTC14, TXK, TXNIP, UBA52, UQCRB, VIM, YPEL2, ZAP70, ZC3H12D, ZFP36L2, ZNF267

Column: pnas.2105822118.sd01.xlsx-T-C3-Naïve-Gene
Genes (431): AAK1, ABRACL, ACAP1, ACTB, ACTG1, AHNAK, AK5, ALDOA, ALOX5AP, ANXA1, ANXA2, ANXA5, ANXA6, APRT, AQP3, ARHGAP15, ARHGAP25, ARHGDIB, ARL4C, ARL6IP5, ARPC1B, ARPC2, ARPC3, ATP5F1E, ATP6V0E2, B2M, BCL11B, BIN1, BIN2, BIRC3, BTF3, BTG1, BTN3A2, C1orf162, CALM1, CAMK4, CAPG, CAPN2, CAPZB, CARD16, CASP1, CAST, CCL5, CCND3, CCR6, CCR7, CD2, CD247, CD27, CD28, CD37, CD3D, CD3E, CD3G, CD4, CD40LG, CD44, CD48, CD5, CD52, CD55, CD6, CD63, CD69, CD7, CD82, CD84, CD8A, CD8B, CD96, CD99, CDC42EP3, CFL1, CFLAR, CHCHD2, CKLF, CLDND1, CLIC1, CMTM3, CMTM8, CNN2, CORO1A, CORO1B, COTL1, CRIP1, CST7, CTSW, CXCR3, CXCR4, CYBA, DENND2D, DOK2, DSTN, DUSP1, EEF1A1, EEF1B2, EEF1D, EEF2, EIF1, EIF3E, EIF3F, EIF3H, EMB, EMP3, ENO1, EVI2B, EVL, EZR, FAU, FBLN5, FKBP11, FLNA, FLT3LG, FOS, FOSB, FTH1, FTL, FUT7, FXYD5, FYB1, FYN, GALM, GAPDH, GATA3, GIMAP1, GIMAP2, GIMAP4, GIMAP5, GIMAP6, GIMAP7, GLIPR1, GMFG, GPR155, GPR171, GPR183, GPRIN3, GPSM3, GRAP2, GSTK1, GZMA, GZMK, GZMM, H3-3B, HCST, HINT1, HLA-A, HLA-C, HLA-E, HNRNPA1, HOPX, HSPA8, ICAM3, ID2, IER2, IFI16, IFITM1, IFITM2, IL10RA, IL2RG, IL32, IL7R, INPP4B, IQGAP2, ITGB1, ITGB2, ITK, ITM2A, ITM2B, JAML, JUN, JUNB, KLF2, KLF6, KLRB1, KLRG1, LAT, LCK, LCP1, LCP2, LDHA, LDHB, LDLRAP1, LEF1, LEPROTL1, LGALS1, LGALS3, LIMS1, LMNA, LPAR6, LRRFIP1, LSP1, LTB, LY6E, LYAR, MAF, MAL, MBP, MGAT4A, MT-ATP6, MT-CO1, MT-CO2, MT-CO3, MT-CYB, MT-ND1, MT-ND2, MT-ND3, MT-ND4, MT-ND5, MYL12A, MYL12B, MYL6, MYO1F, MYO1G, NACA, NAP1L1, NCOR2, NDUFS5, NELL2, NFKBIA, NIBAN1, NKG7, NOP53, NOSIP, NPDC1, NPM1, OAZ1, OPTN, OXNAD1, PABPC1, PASK, PBXIP1, PDE3B, PDIA6, PFDN5, PFN1, PGAM1, PGK1, PIK3IP1, PIM1, PKM, PLAAT4, PLAC8, PLP2, PPIB, PPP1CA, PPP1R15A, PPP2R5C, PRDM1, PRDX1, PRDX2, PRKCA, PRKCH, PSMA7, PSME1, PTGER2, PTPRC, PYCARD, PYHIN1, RAC2, RACK1, RCAN3, RCSD1, REEP5, RGCC, RGL4, RGS1, RGS10, RIPOR2, RNASET2, RNF125, RNF213, RORA, RPL10, RPL10A, RPL11, RPL12, RPL13, RPL13A, RPL14, RPL15, RPL17, RPL18, RPL18A, RPL19, RPL21, RPL22, RPL23, RPL23A, RPL24, RPL26, RPL27, RPL27A, RPL28, RPL29, RPL3, RPL30, RPL31, RPL32, RPL34, RPL35, RPL35A, RPL36, RPL36A, RPL37, RPL37A, RPL38, RPL39, RPL4, RPL41, RPL5, RPL6, RPL7, RPL7A, RPL8, RPL9, RPLP0, RPLP1, RPLP2, RPS10, RPS11, RPS12, RPS13, RPS14, RPS15, RPS15A, RPS16, RPS17, RPS18, RPS19, RPS2, RPS20, RPS21, RPS23, RPS24, RPS25, RPS26, RPS27, RPS27A, RPS28, RPS29, RPS3, RPS3A, RPS4X, RPS4Y1, RPS5, RPS6, RPS7, RPS8, RPS9, RPSA, S100A10, S100A11, S100A4, S100A6, S1PR1, S1PR4, SAMHD1, SARAF, SAT1, SCML4, SEC61B, SELL, SELPLG, SEPTIN9, SERINC5, SH2D1A, SH3BGRL3, SH3BP5, SIRPG, SIT1, SKAP1, SLC25A6, SLC2A3, SLC40A1, SLFN5, SOCS3, SOD1, SPN, SPOCK2, SRGN, SRSF7, STING1, STMN3, STOM, SUN2, SUSD3, SYNE2, TAGLN2, TBC1D10C, TC2N, TCF7, THEMIS, TIGIT, TIMP1, TLE5, TMEM123, TMEM204, TMSB10, TMSB4X, TNFAIP3, TNFRSF18, TNFRSF25, TNFRSF4, TNFSF10, TOMM7, TPT1, TRADD, TRAF3IP3, TRAT1, TSC22D3, TSHZ2, TSPO, TTC39C, TXK, TXN, TXNIP, UBA52, UBB, UBC, UCP2, UQCRB, VAMP8, VIM, VSIR, XBP1, YBX1, YWHAB, YWHAH, ZAP70, ZFP36, ZFP36L2

Column: pnas.2105822118.sd01.xlsx-T-C4-Naïve-Gene
Genes (452): AAK1, ACAP1, ACTB, ACTG1, ACTN1, ADTRP, AGO2, AHNAK, AHR, AIF1, AKNA, ALOX5AP, ANKRD12, ANKRD44, ANTXR2, ANXA1, ANXA2, ANXA2R, APBA2, AQP3, ARAP2, AREG, ARGLU1, ARL4C, ARRDC3, ASH1L, ATF6B, ATM, ATP6V0E2, B2M, BACH2, BCL11B, BICDL1, BIN2, BIRC3, BTF3, BTG1, BTG2, BTN3A2, C1orf162, C1orf56, C2orf68, CAMK4, CBX6, CCL5, CCND3, CCNL1, CCR7, CD2, CD247, CD27, CD28, CD37, CD3D, CD3E, CD3G, CD4, CD40LG, CD44, CD48, CD5, CD52, CD55, CD6, CD69, CD7, CD82, CD84, CD8A, CD8B, CD96, CD99, CFLAR, CHD2, CITED2, CLDND1, CLEC2D, CLK1, CMTM8, CMTR2, CORO1A, COTL1, CRIP1, CST7, CTNNB1, CTSW, CXCR4, CYBA, CYSTM1, DDX17, DDX39B, DDX3X, DENND2D, DGKA, DNAJB1, DUSP1, EEF1A1, EEF1B2, EEF1D, EEF2, EGR1, EIF3E, EMP3, ERAP2, EVL, EZR, FAU, FHIT, FLNA, FOS, FOSB, FOXP1, FTL, FUS, FXYD5, FYB1, FYN, GIMAP1, GIMAP2, GIMAP4, GIMAP5, GIMAP6, GIMAP7, GLIPR1, GMFG, GPR155, GPR171, GPR183, GPRIN3, GRAP2, GSTK1, GZMK, GZMM, H1-3, H2AC6, H3-3B, HCST, HLA-C, HLA-E, HNRNPA1, HNRNPH1, ICA1L, ID2, ID3, IER2, IER5, IFITM1, IFITM2, IFNAR2, IFRD1, IKZF3, IL32, IL6ST, IL7R, INPP4A, INPP4B, INPP5D, ITGA6, ITGB1, ITGB2, ITK, ITM2A, ITM2B, JAML, JUN, JUNB, JUND, KDM6B, KHDC4, KLF2, KLF6, KLF7, KLRB1, LAT, LCK, LDHB, LDLRAP1, LEF1, LEPROTL1, LMNA, LPAR6, LRRFIP1, LRRN3, LTB, LUC7L3, LYSMD2, MACF1, MAF, MAL, MAML2, MDM4, MGAT4A, MLLT3, MRPS6, MT-ATP6, MT-CO1, MT-CO2, MT-CO3, MT-CYB, MT-ND1, MT-ND2, MT-ND3, MT-ND4, MT-ND4L, MT-ND5, MT-ND6, MYB, MYL12A, MYO1F, N4BP2L2, NACA, NAP1L1, NBEAL1, NBPF19, NCF1, NCOR2, NDFIP1, NDUFS5, NFKBIA, NFKBIZ, NHLRC3, NKTR, NOG, NOP53, NOSIP, NPM1, NR4A2, NSD1, NUCB2, OTUD7A, OXNAD1, PABPC1, PBXIP1, PCSK7, PDE3B, PDK1, PECAM1, PFDN5, PGM2L1, PHLDA1, PHYKPL, PIK3IP1, PIM1, PLAAT4, PLAC8, PLEC, PNISR, PNN, POLR2J3, POU2F2, PPP1R15A, PPP2R5C, PRDM1, PRKCA, PRKCH, PRMT2, PRR4, PTPRC, PYHIN1, RACK1, RASGRP2, RBM39, RBM6, RCAN3, RGCC, RGP1, RGS1, RGS10, RGS2, RHOB, RICTOR, RIPOR2, RNASET2, RNF145, RNF19A, RNF213, RORA, RPL10, RPL10A, RPL11, RPL12, RPL13, RPL13A, RPL14, RPL15, RPL17, RPL18, RPL18A, RPL19, RPL21, RPL22, RPL23, RPL23A, RPL24, RPL26, RPL27, RPL27A, RPL28, RPL29, RPL3, RPL30, RPL31, RPL32, RPL34, RPL35, RPL35A, RPL36, RPL36A, RPL37, RPL37A, RPL38, RPL39, RPL4, RPL41, RPL5, RPL6, RPL7, RPL7A, RPL8, RPL9, RPLP0, RPLP1, RPLP2, RPS10, RPS11, RPS12, RPS13, RPS14, RPS15, RPS15A, RPS16, RPS17, RPS18, RPS19, RPS2, RPS20, RPS21, RPS23, RPS24, RPS25, RPS26, RPS27, RPS27A, RPS28, RPS29, RPS3, RPS3A, RPS4X, RPS4Y1, RPS5, RPS6, RPS7, RPS8, RPS9, RPSA, RSRP1, RUNX3, S100A10, S100A4, S100A6, SAMHD1, SARAF, SAT1, SCML1, SCML4, SELL, SEPTIN9, SERINC5, SERPINE2, SFXN1, SH2D1A, SIRAL2, SIRPG, SIT1, SKAP1, SLC12A6, SLC16A10, SLC25A45, SLC25A6, SLC2A3, SLC5A3, SLFN5, SOX4, SPN, SPOCK2, SRGN, SRSF1, SRSF5, SRSF7, STING1, STK4, STMN1, STMN3, SUN1, SUN2, SUSD3, SYNE2, TAGLN2, TBC1D10C, TBC1D4, TC2N, TCF7, TGIF1, THEM4, TIGIT, TLE4, TMC8, TMEM123, TMEM63A, TMIGD2, TMSB10, TNFAIP3, TNFRSF18, TNFRSF25, TNFRSF4, TNFSF10, TNRC6B, TOMM7, TPT1, TRA2B, TRABD2A, TRAF3IP3, TRAT1, TRIM56, TRMT13, TSC22D3, TSHZ2, TSPYL2, TTC14, TTC9C, TTN, TUBA1A, TXK, TXNIP, TYROBP, UBA52, UBE2E2, VIM, VMP1, XRRA1, YIPF4, YME1L1, YPEL2, ZAP70, ZC3H12D, ZFP14, ZFP36, ZFP36L2, ZNF101, ZNF267, ZNF397, ZNF75A

Column: pnas.2105822118.sd01.xlsx-T-C5-Naïve-Gene
Genes (344): AAK1, ACAP1, ACTB, ACTG1, AIF1, ALOX5AP, ANXA1, AQP3, AREG, ARHGAP15, ARL4A, ARL4C, ATP6V0E2, B2M, BCAS2, BCL11B, BCLAF1, BIN2, BIRC3, BTF3, BTG1, BTG2, BTN3A2, C1orf162, CALM1, CAMK4, CCDC59, CCND3, CCNH, CCNL1, CCR7, CD2, CD247, CD27, CD37, CD3D, CD3E, CD3G, CD44, CD48, CD52, CD55, CD6, CD69, CD7, CITED2, CLK1, CMTM8, CNN2, CORO1A, CORO1B, COTL1, CSRNP1, CXCR4, CYBA, CYCS, DDIT3, DDIT4, DDX24, DDX3X, DDX5, DENND2D, DNAJA1, DNAJB1, DNAJB9, DUSP1, DUSP2, EEF1A1, EEF1B2, EEF1D, EEF2, EGR1, EIF1, EIF3E, EIF3H, EIF4A1, EIF4A2, EIF4A3, ELF1, EPC1, ETS1, EVL, FAM53C, FAU, FOS, FOSB, FOXP1, FTH1, FTL, FUS, FXYD5, FYB1, GADD45A, GADD45B, GADD45G, GAPDH, GIMAP1, GIMAP4, GIMAP7, GMFG, GPR171, GPR183, GPSM3, GSTK1, GYPC, GZMM, H1-10, H1-2, H1-3, H1-4, H3-3B, HCST, HERPUD1, HEXIM1, HLA-C, HLA-E, HMGB2, HNRNPA0, HNRNPA1, HNRNPDL, HSP90AA1, HSP90AB1, HSPA5, HSPA8, ICOS, ID2, IDS, IER2, IER5, IFITM1, IFITM2, IFRD1, IL32, IL7R, IRF1, IRF2BP2, IRS2, ITGB1, ITGB2, ITM2A, ITM2B, JUN, JUNB, JUND, KLF2, KLF6, KLRB1, LAT, LBH, LCK, LDHA, LDHB, LDLRAP1, LEF1, LEPROTL1, LPAR6, LTB, LY6E, MAL, MCL1, MGAT4A, MT-CO3, MT-ND2, MT-ND3, MT-ND4, MYL12A, MYLIP, NACA, NCOR2, NDUFS5, NFKBIA, NFKBIZ, NOP53, NOSIP, NPM1, NR4A2, NSMCE3, NUCB2, OXNAD1, PABPC1, PDE3B, PFDN5, PIK3IP1, PIK3R1, PIM1, PIM3, PLAAT4, PLAC8, PMAIP1, PNRC1, PPP1R15A, PPP2R5C, PRDX2, PSME1, PTGER4, PTMA, PTP4A1, RACK1, RBM39, RGCC, RGS1, RGS10, RGS2, RHOB, RNASET2, RNF19A, RORA, RPL10, RPL10A, RPL11, RPL12, RPL13, RPL13A, RPL14, RPL15, RPL17, RPL18, RPL18A, RPL19, RPL21, RPL22, RPL23, RPL23A, RPL24, RPL26, RPL27, RPL27A, RPL28, RPL29, RPL3, RPL30, RPL31, RPL32, RPL34, RPL35, RPL35A, RPL36, RPL36A, RPL37, RPL37A, RPL38, RPL39, RPL4, RPL41, RPL5, RPL6, RPL7, RPL7A, RPL8, RPL9, RPLP0, RPLP1, RPLP2, RPS10, RPS11, RPS12, RPS13, RPS14, RPS15, RPS15A, RPS16, RPS17, RPS18, RPS19, RPS2, RPS20, RPS21, RPS23, RPS24, RPS25, RPS27, RPS27A, RPS28, RPS29, RPS3, RPS3A, RPS4X, RPS4Y1, RPS5, RPS6, RPS7, RPS8, RPS9, RPSA, RSRP1, S100A10, S100A4, S100A6, SARAF, SAT1, SBDS, SELENOK, SELL, SEPTIN9, SERTAD1, SF1, SKAP1, SLC25A6, SLC2A3, SLFN5, SOCS3, SPOCK2, SRGN, SRSF3, SRSF5, SRSF7, STAT3, STING1, SUN2, SYNE2, TAGAP, TBC1D10C, TCF7, TENT5C, TIGIT, TLE4, TMEM123, TMSB10, TNFAIP3, TOB1, TOMM7, TPT1, TRA2B, TRAF3IP3, TRAT1, TSC22D3, TSHZ2, TSPYL2, TUBA1A, TUBB2A, TUBB4B, TXK, TXNIP, UBA52, UBB, UBC, UQCRB, VIM, YME1L1, YPEL5, YWHAZ, ZFP36, ZFP36L2, ZNF331
